Paper: PMC11923087
Gene lists read by software from the paper's tables and supplementary files (Rummagene). Names were converted to human gene symbols, whatever the organism studied; row order is not kept.

Column: 41598_2025_Article_94364.nxml-Table_1-Gene
Genes (6): GAPDH, HMOX1, IL2, IL6, RB1, TCEAL1
